Paper: PMC11122426
Gene lists read by software from the paper's tables and supplementary files (Rummagene). Names were converted to human gene symbols, whatever the organism studied; row order is not kept.

Column: ijms-25-05482.nxml-Table_1-Gene_Name
Genes (8): SLC16A1, SLC16A14, SLC16A2, SLC16A3, SLC16A4, SLC16A6, SLC16A7, SLC16A9
